Paper: PMC11127909
Gene lists read by software from the paper's tables and supplementary files (Rummagene). Names were converted to human gene symbols, whatever the organism studied; row order is not kept.

Column: 18_2024_5254_MOESM3_ESM.xlsx-Sheet1-Gene_Symbol
Genes (87): KRT3, ACTN1, MCM4, VIM, TUBA1B, KRT1, KRT10, SLC25A11, EEF1G, EFHD1, TIMM50, ACAA2, ARF4, ATP5F1A, PRKDC, ATP5F1B, EIF4A1, KRAS, EEF1A2, SLC25A12, KRT14, MCM5, TCP1, FARSA, TUBA1C, TUBB4B, TUBB, DIMT1, KRT2, ANXA2, KRT9, NSUN2, DNAH11, HSPA5, KRT6B, RPL23, EEF1A1, RPN1, SLC25A6, PSMA5, GAPDH, PFKP, HNRNPK, FASN, TUBB2B, ACTB, KRT17, MYH9, HSP90AB1, HSPD1, KRT5, TUFM, UQCRC2, SLC25A13, CAD, KRT16, TRIM21, TUBB6, RAN, MCM7, PHGDH, TUBB3, RPL9, TARS1, IMMT, HRNR, RPS16, TOMM22, KRT13, ALDH1A3, FAF2, HSPA8, PCBP2, MYH10, EIF4A3, TRIP13, RPS23, RPS15A, RPS3, SLC25A5, KRT8, RPL12, ATP5F1C, JUP, RECQL, NMD3, PKM
